Gene lists read by software from the paper's tables and supplementary files (Rummagene). Names were converted to human gene symbols, whatever the organism studied; row order is not kept.

Genes (151): ACAT1, ACLY, ACO1, ACSL5, ACTB, ACTG2, ACTN4, ALDOA, ANXA2, ASNS, ATP5F1A, ATP5F1B, ATP5F1C, ATP5MG, CAND1, CAP1, CCT4, CCT5, CCT6A, CFL1, CLTA, CLTC, COPS2, CPOX, CSNK2A1, CSNK2A2, EEF1A1, EEF1A2, EEF2, EIF2S3, EIF4A3, ENO1, EZR, FABP5, FAM81A, FASN, FLNB, GAPDH, GPI, H1-1, H1-3, H2AC20, H2BC21, H3-3A, H4C1, HMGB2, HNRNPA1, HNRNPD, HNRNPK, HNRNPU, HSP90AA1, HSP90AB1, HSP90B1, HSPA1B, HSPA4, HSPA5, HSPA8, HSPA9, HSPD1, HSPE1, IMPDH2, KPNB1, KRT18, KRT7, KRT8, LMNA, LRRC59, MDH1, MDH2, MIF, MRPL12, MTHFD2, MYH9, MYOF, NAA15, NME1, NME2, NPM1, NT5E, NUCLEOLIN, NUP205, P4HB, PARK7, PDIA4, PFKM, PFKP, PFN1, PGAM1, PGAM4, PHB1, PHGDH, PKM, PLEC, PPA1, PPA2, PPIA, PPIB, PRDX6, PRKAA1, PRPF6, PSAT1, PSMB3, PSMC6, PSME1, RAB10, RAB1A, RAB33B, RAB39A, RAD23A, RAD23B, RAN, RANBP1, RDX, RPL10A, RPL11, RPL19, RPL24, RPL27, RPL35, RPL36, RPS13, RPS21, RPS4X, RPS9, S100A6, SFPQ, SLC25A1, SLC25A12, SLC25A22, SLC25A5, SLC25A6, SLC35B2, SPCS2, STRN, STRN3, TARS1, TFRC, TOP1, TRRAP, TUBA1A, TXN, UBA2, UBA52, VCL, VDAC1, XPO1, XRCC5, XRCC6, YWHAB, YWHAQ, YWHAZ
Column: mmc1.xlsx-The_identified_Ksa_sites_merged-Unnamed_2

Genes (6): EZR, HSPD1, KRT8, SLC25A22, UBA2, YWHAZ
Column: mmc1.xlsx-ASA-0_5mM-Gene_names

Genes (47): ACO1, ACTB, ACTG2, ATP5F1B, ATP5MG, CLTC, CPOX, CSNK2A2, EEF2, ENO1, EZR, FASN, GAPDH, H1-3, H2BC21, HNRNPA1, HNRNPK, HSP90AA1, HSP90AB1, HSPA5, HSPA8, HSPD1, KRT7, KRT8, MDH2, NUCLEOLIN, NUP205, PARK7, PFKP, PGAM4, PHGDH, PKM, PPA2, PPIA, PSMB3, RDX, RPL36, RPS9, SFPQ, SLC25A22, SLC25A5, SLC35B2, STRN, TFRC, TOP1, YWHAQ, YWHAZ
Column: mmc1.xlsx-ASA-2_5mM-Gene_names

Genes (83): ACLY, ANXA2, ASNS, ATP5F1B, ATP5MG, CCT5, CLTC, CPOX, EEF1A2, EEF2, ENO1, EZR, FABP5, FASN, FLNB, GAPDH, H1-1, H1-3, H2BC21, H3-3A, H4C1, HMGB2, HNRNPA1, HNRNPK, HNRNPU, HSP90AA1, HSP90AB1, HSP90B1, HSPA1B, HSPA4, HSPA5, HSPA8, HSPD1, HSPE1, IMPDH2, KRT18, KRT7, KRT8, LMNA, MRPL12, MTHFD2, NME2, NPM1, NT5E, NUP205, P4HB, PARK7, PDIA4, PFKM, PFN1, PGAM1, PHB1, PHGDH, PKM, PPA2, PPIA, PRDX6, PRPF6, PSAT1, PSMB3, PSMC6, RAB10, RAB33B, RAB39A, RAD23A, RAN, RDX, RPL24, RPL27, RPL35, RPL36, RPS21, SFPQ, SLC25A12, SLC25A22, SLC25A6, SLC35B2, TARS1, TFRC, TUBA1A, XPO1, XRCC5, YWHAZ
Column: mmc1.xlsx-ASA-5mM-Gene_names

Genes (122): ACAT1, ACSL5, ACTB, ACTN4, ALDOA, ANXA2, ATP5F1A, ATP5F1B, ATP5F1C, ATP5MG, CAND1, CAP1, CCT4, CCT6A, CFL1, CLTA, CLTC, COPS2, CPOX, CSNK2A1, EEF1A1, EEF1A2, EEF2, EIF2S3, EIF4A3, ENO1, EZR, FABP5, FAM81A, FLNB, GAPDH, GARS1, GPI, H1-3, H2AC20, H2BC21, H3-3A, H4C1, HMGB2, HNRNPA1, HNRNPD, HNRNPU, HSP90AA1, HSP90AB1, HSP90B1, HSPA5, HSPA8, HSPA9, HSPD1, HSPE1, IMPDH2, KPNB1, KRT18, KRT7, KRT8, LMNA, LRRC59, MDH1, MIF, MTHFD2, MYH9, MYOF, NAA15, NME1, NPM1, NT5E, NUCLEOLIN, NUP205, P4HB, PARK7, PFKM, PFKP, PFN1, PGAM4, PKM, PLEC, PPA1, PPA2, PPIA, PPIB, PRDX6, PRKAA1, PRPF6, PSMB3, PSMC6, PSME1, RAB1A, RAD23B, RANBP1, RDX, RPL10A, RPL11, RPL19, RPL27, RPL35, RPL36, RPS13, RPS21, RPS4X, RPS9, S100A6, SFPQ, SLC25A1, SLC25A22, SLC25A5, SLC25A6, SLC35B2, SPCS2, STRN3, TOP1, TRRAP, TUBA1A, TXN, UBA2, UBA52, VCL, VDAC1, XPO1, XRCC5, XRCC6, YWHAB, YWHAZ
Column: mmc1.xlsx-ASA-7_5mM-Gene_names

Paper: PMC13729543
